Paper: PMC11732602
Source: Rummagene, which extracts columns of genes from supplementary tables. Genes are given as human symbols even where the study used another organism, and not in the table's order.

Column: mmc1.docx-0-Differentially_expressed_proteins_4
Genes (5): PITRM1 CAV1 EFEMP2 UPP1 TOMM70

Column: mmc1.docx-1-Core_matrisome
Genes (14): COL4A2 COL1A2 COL12A1 COL14A1 COL1A1 COL5A2 COL16A1 COL6A3 COL3A1 COL8A1 COL5A1 COL6A1 COL6A2 COL11A1

Column: mmc1.docx-1-Core_matrisome_1
Genes (26): FBN1 TNC EFEMP2 TNXB EMILIN1 POSTN FN1 SPARC LAMC1 MFGE8 ECM1 THBS2 TINAGL1 FBLN2 EDIL3 TGFBI LTBP2 AEBP1 NID2 MXRA5 DPT HMCN1 PXDN LTBP1 THBS1 FBLN1

Column: mmc1.docx-1-Core_matrisome_2
Genes (6): HSPG2 VCAN BGN LUM DCN HAPLN1

Column: mmc1.docx-1-Matrisome_associated
Genes (11): ANXA1 LGALS1 ANXA4 ANXA11 SEMA7A LMAN1 ANXA2 LMAN2 ANXA6 LGALS3 ANXA5

Column: mmc1.docx-1-Matrisome_associated_1
Genes (25): SERPINB6 ITIH2 P4HB P4HA2 PLOD1 P3H4 PLOD2 LOXL2 LOX TGM2 CTSD TIMP3 SERPINH1 PRSS3 PRSS1 CTSA SERPINE2 MMP14 CTSZ P4HA1 LOXL1 P3H1 P3H3 CTSB PLOD3
